Paper: PMC10888718
Gene lists read by software from the paper's tables and supplementary files (Rummagene). Names were converted to human gene symbols, whatever the organism studied; row order is not kept.

Column: ijms-25-02197.nxml-Table_4-Name
Genes (21): ADH6, ADH7, ALDH1A1, ANGPT2, BMAL1, CXCL10, CYP26A1, DHX9, FASLG, FMO2, GPR12, MICA, MX1, NOS3, PCSK9, RELA, SLC22A14, TGFBR2, VEGFA, VEGFC, YWHAE
